Paper: PMC11290717
Gene lists read by software from the paper's tables and supplementary files (Rummagene). Names were converted to human gene symbols, whatever the organism studied; row order is not kept.

Column: JHRS-17-81.nxml-Table_2-Hub_genes
Genes (20): PKMYT1 RAD18 TXNRD1 SOD1 CDT1 PRDX1 NQO1 BYSL HMOX1 RECQL4 RPL3 PLK1 GPX3 ATR BOP1 CHTF18 GSTP1 GCLC RAD54L WDHD1
